Paper: PMC5846076
Gene lists read by software from the paper's tables and supplementary files (Rummagene). Names were converted to human gene symbols, whatever the organism studied; row order is not kept.

Column: bjc2017486x1.docx-0-Gene_HGNC_code
Caption: Click here for additional data file
Genes (42): ACTB, AURKA, AXIN2, B2M, CCND1, CDH1, CDK2, CDK4, CDK6, CDKN1A, E2F1, EPHB2, FOXM1, GAPDH, GUSB, HPRT1, ID1, ID2, ID3, KCNH2, KCNMA1, LGR5, LRIG1, MCM2, MKI67, OLFM4, PCBP4, PGK1, PLK1, PMEPA1, PPIA, PRKCA, RPLP0, SCNN1A, SCNN1B, SCNN1D, SCNN1G, SNAI1, SNAI2, TBP, TFDP1, TFDP2

Column: bjc2017486x1.docx-1-Nearby_gene_s
Caption: Click here for additional data file
Genes (16): BMP2, BMP4, CCND2, CDH1, CDKN1A, DUSP10, EIF3H, GREM1, LAMA5, LAMC1, MYC, POLD3, RHPN2, SHROOM2, SMAD7, TERT

Column: bjc2017486x1.docx-2-Gene
Caption: Click here for additional data file
Genes (32): AURKA, AXIN2, CCND1, CDH1, CDK2, CDK4, CDK6, CDKN1A, E2F1, EPHB2, FOXM1, ID1, ID2, ID3, KCNH2, KCNMA1, LGR5, LRIG1, MCM2, OLFM4, PCBP4, PLK1, PMEPA1, PRKCA, SCNN1A, SCNN1B, SCNN1D, SCNN1G, SNAI1, SNAI2, TFDP1, TFDP2

Column: bjc2017486x1.docx-3-Gene; bjc2017486x1.docx-4-Gene; bjc2017486x1.docx-5-Gene
Caption: Click here for additional data file
Genes (33): AURKA, AXIN2, CCND1, CDH1, CDK2, CDK4, CDK6, CDKN1A, E2F1, EPHB2, FOXM1, ID1, ID2, ID3, KCNH2, KCNMA1, LGR5, LRIG1, MCM2, MKI67, OLFM4, PCBP4, PLK1, PMEPA1, PRKCA, SCNN1A, SCNN1B, SCNN1D, SCNN1G, SNAI1, SNAI2, TFDP1, TFDP2
